Paper: PMC3707736
Gene lists read by software from the paper's tables and supplementary files (Rummagene). Names were converted to human gene symbols, whatever the organism studied; row order is not kept.

Column: 1742-4933-10-22.nxml--Cytokines
Genes (5): CCL2 CXCL8 IL10 IL6 IRF6
